Paper: PMC12721125 (part 139 of 164)
Source: Rummagene, which extracts columns of genes from supplementary tables. Genes are given as human symbols even where the study used another organism, and not in the table's order.

Column: peerj-13-20467-s006.xlsx-c5_go_v2023_2_Hs_symbols-Unnamed_854
Genes (174): MEOX1, PASD1, TAS2R7, TGFB1, LETMD1, RFWD3, THRA, RBL2, ROR2, SLC39A14, VAX2, KIF18A, KIF2A, ZAR1, TUBA3C, OR52A1, TMEM176B, TSLP, PLCG2, TPR, TBX20, UBE2B, ORAI1, NR1H3, PROM1, SAMSN1, RNF125, NOG, RARG, MFNG, NCK2, PKD1, RPS6KB2, TREML4, AFG2A, NEU1, TPRG1L, NTSR1, ZNF451, STXBP5, MARCO, WDR5, OSR1, SUPT3H, NGF, SLC39A2, LARS1, SMARCA5, POM121L2, TRERF1, PRAMEF6, MRPL3, RUNX2, TLR4, ZNRF2, PBK, TBC1D5, MIS12, PCSK9, PLET1, MICB, SCNN1B, HDC, PRKCD, ITGAM, MMRN2, SLC6A17, WIF1, TRAFD1, MALT1, PCNT, LANCL1, XRCC2, MEGF10, RAMP1, OSR2, NFYC, LALBA, ZER1, TRIM15, TSSK2, ITM2C, SIRT6, STC2, OR2T7, SERPINA5, TRIM41, OCA2, STARD3, KAT5, KRT8, SOX13, RPS6, TRIM38, MAP3K7, STX18, TAFAZZIN, PPP1R15B, IDH2, SLC39A4, RPE65, WNT10B, PDE8B, TOP1, OPHN1, SMAD4, PTPN22, SLC4A11, TOLLIP, KHDRBS1, TENT5B, PSENEN, NRP1, TNKS, MINK1, LRRC24, NUP210, ZNF117, SLAMF1, SLC38A4, VDAC1, MAP3K12, OR13J1, LEO1, PDE3B, UBE2L3, NEK10, ZBTB49, NR0B1, NAE1, PHB2, TIMM8B, PEF1, RHOA, MYBPH, SMURF1, ODAM, PGK1, SYT11, RNF157, NOL3, SCO1, SYK, SLC25A11, NSUN5, OAZ2, RCVRN, LTBR, SLC25A13, RFTN2, NDUFA13, SEMA7A, PRG3, SYT7, THAP11, UBA52, TRIM13, SOX6, RERE, RAB11A, MCCC1, PPP1R16B, RFXAP, TMEM97, LIG1, MGAT5, SERINC5, XBP1, RBMY1A1, RBMY1D, ZDHHC11, RDH16, ROBO1, MBD1

Column: peerj-13-20467-s006.xlsx-c5_go_v2023_2_Hs_symbols-Unnamed_855
Genes (171): TES, NAGLU, LATS1, TGFB2, STK11, LTF, WNT10B, PRAMEF9, RUVBL1, XRCC3, NEK2, LEP, L3MBTL1, PRKAA1, MRPL30, RAMP2, SPATA6, STARD3NL, PDGFA, ZAR1L, ZNF12, SMARCB1, SMURF2, TUBA3D, NOS3, UBA6, NT5C, TRAF3IP2, PKP1, TRIM39, TRIM5, REG1A, PTPN6, NUS1, UBL4B, MEOX2, SGMS1, SANBR, OSR2, SLC25A12, OAZ3, OTP, NEU2, ZNFX1, RGS10, LRRC4B, OR14A16, MGAT1, XCL1, SLC11A1, LGALS2, THRB, RHOXF1, SYT2, NUFIP1, SYNDIG1, PDCD6IP, SOX2, TRIM29, TAS2R8, PLK4, TRIM24, TBX3, STX7, SYT17, SUPT6H, RNF135, OR2T8, TOP1, PHF14, WNT7A, MYBPHL, VDR, SLC25A17, PPP2CA, SCO2, RESF1, SCNN1D, TRIM14, ITGAX, MITF, TP53RK, SERPINB10, OPN1LW, ZDHHC11B, PGM5, RPL27, SLC6A5, ODAD3, PROX1, RPS6KA1, SYT8, TBC1D7, ZBTB5, VMP1, MICOS10-NBL1, SMAD7, NOMO1, SLC39A3, TBATA, HDLBP, MGAT5B, KIF20B, PLD1, TSSK4, OPRD1, TMEM102, LIG3, NR4A3, KL, PRKCSH, SLC39A6, NCOA7, PSMC3IP, LAMP1, SERPINE1, SLC51A, NHLH1, MCCC2, RPS7, ARK2C, KAT6A, MAP4K1, PATZ1, ROBO2, RDH5, IDH3A, ITPKB, PPP1R17, ORAI2, THBS1, TRAPPC11, STXBP5L, PI16, RAB25, RBM14, SLC39A5, NGFR, KIF9, POMZP3, NR3C1, TSPAN18, RGCC, PDGFB, SOX8, ZNF470, MIS18A, RBMY1B, MBOAT1, SLC38A5, RBMY1E, MPL, RAX, ROS1, RHOC, TRAT1, LBP, TIMM9, NUCLEOLIN, SLC20A1, MAP2K1, TMEM178A, TNP1, MEGF11, PDCD10, MARK1, UBE2C, NDUFAF2, MAP3K13, NRXN1, TMPRSS4

Column: peerj-13-20467-s006.xlsx-c5_go_v2023_2_Hs_symbols-Unnamed_856
Genes (172): REG3A, RBMY1F, THOC6, SYT9, WNK1, SYT4, ORAI3, SLC25A2, PTPRC, LATS2, MGST2, PAWR, SMC2, RUVBL2, RBMY1D, RPN1, MGAT2, OR14A2, PPP1R1B, ZNF121, L3MBTL2, NEK7, XIAP, ITPR1, NT5C1A, MLLT11, TESC, NOTCH1, NCOR1, UBA7, REST, PI16, NRBP1, RABGEF1, SYNE2, TTR, NEU3, PRICKLE1, PLOD3, KAT6B, ITGB1, STYXL1, PPIF, OR2V1, TSPAN2, MEPCE, SART1, TNC, RHOXF2, MAP4K2, LTK, LGI1, RDH8, RPS3, MITF, SMAD1, UBE2D1, RBM46, TGFBR2, SUPT7L, PDCD4, UBL5, PLD2, KIF5B, TPK1, VENTX, SLC25A13, NOMO3, RAMP3, RAX2, OPA1, SERPING1, TMSB4X, LAMP3, NECAB3, TRIM25, RNF185, PKP3, SOX4, TBC1D8, PRKAB1, TAS2R9, NGRN, SLC51B, TBC1D20, SLC39A4, TOGARAM1, SPATA6L, SLC38A6, SNAI1, PHB1, PDE3A, KIRREL3, RPS8, PSMD1, TRARG1, NUMB, WNT2, ZDHHC12, TRAM1, MBOAT7, SCNN1G, XRCC4, SGMS2, RPS6KA3, LIG4, CIMAP3, NSD2, ODF1, MIF, PDGFC, OCA2, OR52A5, RNF220, LRRK2, HECTD4, ZSWIM4, RHOG, PRPS1, NSFL1C, TIMP1, TGFB3, NHLH2, ZC3H12A, SOX9, SYT2, MARK2, TRIM6, PPP2CB, TRIM15, LCK, SLC39A7, SLC30A10, STK3, TUBA3E, NAIP, SLC6A9, OSBP, TRIM4, SMARCC1, MRPL32, MYH1, OPN1MW, ROBO3, RGS17, TOPORS, OTP, MAP3K14, LGALS9, SUN2, SERPINB12, MELTF, PDGFRA, SLC25A4, MCM3, MAP2K2, STEAP1, PRRX1, RGR, TRIOBP, TMEM190, SCTR, ZNF473, KLF1, ZBTB6, P2RX7, IDH3B, MSX2, PDCD2, TIAL1, WNT7B, TBX4

Column: peerj-13-20467-s006.xlsx-c5_go_v2023_2_Hs_symbols-Unnamed_857
Genes (172): TP53, OR52B2, TMEM64, ZBTB35, SOX9, SASH3, SUGT1, PLS1, YEATS2, NEU4, SLC9A8, PSMD14, OGT, TLE6, LGMN, SLC25A5, MKKS, PDCD6, NECAP1, MLST8, PDCD5, TRIM63, XRCC5, TNF, UBAC2, MAP3K15, MESP1, WNK2, SFPQ, PDGFRB, MRPL33, SVBP, OS9, RFC1, SPATA9, RBMY1E, TGIF2, TUBA4A, OR14C36, SEMA5B, TRIP6, MGAT3, NSL1, LGR4, STK4, RHOQ, LBH, RNF6, SLC35B2, TNFAIP6, OPN1MW2, TIMP2, NIPBL, OSBPL8, PAX2, AFG2A, SERPINB6, NOVA2, NTN1, YY1, ZSWIM5, PLAA, ZDHHC14, PRKAG1, MIF4GD, RPS9, TTBK1, PPP1R2, SLC25A21, KAT7, LURAP1, ZBTB7A, ITGB2, LCN1, VEZF1, SLC39A8, KIT, ZC3H12D, SYNPO, RPTOR, SLC25A14, SLC5A5, RGS14, HEXA, MYH10, SMCR8, RETSAT, LILRB1, UBE2D2, RANGRF, SNAI2, MARK3, RNF216, RETN, TBC1D8B, MT3, TRIM21, PRPS1L1, WNT3, TIGAR, TIAM1, SLC38A7, NHERF1, PHB2, SCYGR1, PLEK, MERTK, TRAM1L1, UBR5, NCR1, TBC1D21, RBMY1J, MAP4K3, TOGARAM2, KLF11, PSEN1, TBX5, TBXA2R, STEAP1B, TUBA8, ITPRIP, RHOXF2B, SUPV3L1, RAC1, MCF2, ROCK1, PDGFD, RYR2, SGPP1, TREM2, PPRC1, OCRL, PIK3C2A, PRKACA, MCRS1, P2RY12, OR2V2, SYT5, SMG6, SMAD2, MAP2K3, SLC39A5, PIAS3, NES, TRIM40, NEURL1, NT5C2, NRP1, PTPRS, PDE4DIP, SYTL1, RPN2, IDH3G, ZNF638, KISS1, RPS6KB1, TRIB1, MILR1, LAMTOR5, RGS2, NAPSA, SYT3, OTX1, NONO, LRRN1, TESK1, PPOX, L3MBTL3, RCC1, ODF2, RB1, WT1

Column: peerj-13-20467-s006.xlsx-c5_go_v2023_2_Hs_symbols-Unnamed_858
Genes (169): OSCP1, TUBB, ROBO1, LIMK2, TNFAIP3, WNK3, SLC39A9, SMPD1, NET1, NSF, OR2W1, PDGFRA, RPSA, OPTN, RNF26, IVNS1ABP, HEXB, PRKCQ, NCCRP1, LCN8, SNX10, ZDHHC15, KAT8, RBM14, CIMAP1A, P2RY6, TRIM68, LRRN3, XBP1, TM2D1, SPARCL1, MARK4, SUDS3, SH3YL1, NCR3, NSUN2, OPN1MW3, SMAD3, ZC3H15, PRPS2, TK1, RPS26, OTX2, NGDN, TRIM41, LURAP1L, PPP1CC, NT5C3B, MRPL34, UCN, SLC39A6, ZNF132, KLF15, TMED2, NPPC, TBP, OSM, PDPK1, TPGS1, ZBTB1, PTX3, LCP1, RGS4, SWAP70, L3MBTL4, MAP3K19, MYH11, MLKL, SYT4, TRPC4, THBS1, TMEM91, PRKCD, NHLH2, PDCD6, RPS6KB2, RCL1, PSMD2, RHOT1, ROCK2, SYTL2, ZSWIM6, TBC1D9, MET, LGR4, SLC25A32, SLC9B2, SLC38A9, VSX1, SGIP1, PAX5, LBP, ZBTB7B, SPATC1L, SLC38A8, SALL1, KITLG, ITGB6, OLFM1, TFAP2A, RCC2, MTDH, PLEK2, MEAF6, MMP2, RETNLB, RSPO1, PRDX3, OSBP, RFT1, TRAM2, TUBA4B, OR14I1, RASA3, SYNE2, YEATS4, LGSN, RGS9, MAP2K4, UBE2D3, SYNPO2, PIBF1, SLC2A6, SLC25A15, ZNF830, IDNK, NECAP2, MCOLN3, RFX3, NFE2L1, PICALM, TLR2, STEAP2, SPEF2, SVIL, SLC7A13, TRIB2, PPP1R2B, SH2B2, TRIM22, METAP1, MGAT4A, MAP4K4, NKX1-1, PTCH1, PDGFB, XRCC6, SMUG1, TBX6, WNT3A, PDCL3, TUSC2, PLXNA1, SYT7, RBMY1F, TIMP1, PIK3CA, SERPINB6, RNF10, OR52B4, RAC2, NOP53, SBNO2, SCYGR10, PLEKHN1, NTRK1, TRH, UBAP1, TNN

Column: peerj-13-20467-s006.xlsx-c5_go_v2023_2_Hs_symbols-Unnamed_859
Genes (170): OXSR1, SOBP, ORMDL1, ITIH4, LRRTM1, OPN1SW, RNF31, METTL3, TUBB4B, TJP1, UBAP1L, TRIML2, LHCGR, YTHDC1, TRIP4, SLC25A44, RFC1, RAC3, PAX6, LGR5, PRPSAP1, NUAK1, STEAP3, MLST8, SHMT1, ZNF134, SGSM1, MAPK1, PLK1, SH2D1A, TBPL1, TMEM98, WNK4, PDE4D, PDGFRB, NTRK2, VSX2, PPP1R2C, RGS7, SALL4, TUBA8, YAP1, TPPP, P3H1, NR2E1, TRIM72, OVOL1, RPSA2, SLC39A7, RBM15, ODF4, TPST1, TBXA2R, IFI44L, SLC44A2, RPS7, SLC35D3, RTRAF, PRKCG, OR14J1, NFKB1, SYT8, TLL1, LACRT, NDFIP1, JADE1, SPDYA, TFAP2B, UBE2D4, PIGA, ZCCHC13, SLCO4C1, KLF16, MAP3K2, TNR, LDLRAP1, MMP9, SCYGR2, SUFU, RGN, MGAT4B, NGRN, TMEM119, SMAD4, RHPN1, PPP1R15A, KDM1A, MTMR2, ZDHHC18, MAS1, RHEB, SLC7A8, SZT2, RBMY1J, LIN54, TRIM23, OR52B6, SNAI1, LDLR, NECTIN3, METTL14, MDGA1, SLC40A1, OLFM2, RPS27A, TBC1D9B, PSMD3, ZSWIM8, TREM2, ZBTB8A, ROR1, RGS9BP, NCSTN, SCGB1A1, RFX5, PLXNA2, SPG11, NIBAN2, PUM1, UCN3, SERPINE2, PLEKHA1, NKX1-2, NOS3, MAP2K5, LY86, SYN1, WNT4, SYNPO, SYTL3, RDX, OSBPL2, SWI5, NSG1, PDK2, ROBO2, SNCA, PDGFA, TRPC6, TPRA1, TRAPPC12, OR2W3, ZPR1, TRIM43, PTGES3, TRIB3, MYH13, HGD, ZBTB12, TLR4, TNFRSF11A, TXNIP, PRELID1, MRPL35, SLC39A1, SLC25A16, SYNPO2L, PRKCZ, KLF7, MED1, LCE3A, SPI1, THBS2, KLC3, PDPN, PIK3CB, RCVRN, RORA, NF1, OSR1

Column: peerj-13-20467-s006.xlsx-c5_go_v2023_2_Hs_symbols-Unnamed_860
Genes (169): ROBO3, ZNF135, PDK3, LIN9, PRKN, YEATS4, PPP2R2B, TNS2, SH2D1B, NR2F2, SLC7A9, PREX1, KLF4, LCE3B, RBMX, MMP1, STEAP4, NSG2, OOEP, OR52D1, NUDT19, PDGFA, RORB, LY96, PSME1, UBB, PLXNA4, LAMA5, SNRNP70, RGCC, OSTN, NDFIP1, NUDT21, TLE1, SYTL4, RLBP1, NUBP1, TRIM28, ZYG11A, NKX2-1, RCOR1, SYNE1, MDGA2, TMEM203, KDM1B, TBX3, MAST1, IFIH1, WIZ, TRIM24, LGR6, PACSIN1, PIGC, ZC3H8, PIK3CD, RPUSD3, WNT3A, LIMA1, OLFM3, JAG2, RUBCN, TM7SF3, TNFRSF13C, ZDHHC19, MED10, ZBTB17, PRKD1, PLEKHG6, TRHR, ITK, LEFTY1, WNT7B, PEF1, HIBADH, PIK3CG, KLF2, KLRC2, RHBDD1, ROBO1, ZWINT, TAFA4, TPST2, PDS5A, OVOL2, RPS8, SLIRP, PRPSAP2, THBS4, RFPL1, SMAD5, TRPV4, NOTCH1, METTL16, P2RX7, NEDD4, SLC25A17, PUM2, PDGFB, MAP2K6, UNC13B, LRRTM2, SLC27A1, RGN, RIGI, SWSAP1, ORMDL2, ROR2, LDLRAD4, SCYGR3, SHPK, OPN3, RPS28, SLC39A10, SLC9A1, PAX9, YY1, RELN, SATB2, MAPK10, PLK2, TMOD3, TPPP2, TLL2, TACR1, TRIM43B, YWHAG, SLC39A8, SCN11A, MYH14, SOD1, SPHK1, PTGIS, SFRP5, OXA1L, NHLRC1, NFKB1, RHPN2, TXNDC5, OR14K1, SLC4A1, MAP3K20, TCAP, SPEF2, TRPM4, SNAPC1, TBCK, SYNPO2L, SPINT2, TUBAL3, TRPA1, MNAT1, SLC41A1, TFAP4, MGAT4C, MFAP4, TRIP4, UBE2E1, RACK1, TYRO3, SULF1, MTOR, SH3BP5, MRPL36, TAL1, NIF3L1, RGS8, TREML4, TRIM25, ZCCHC4

Column: peerj-13-20467-s006.xlsx-c5_go_v2023_2_Hs_symbols-Unnamed_861
Genes (167): TACSTD2, TRIM44, SBDS, OVOL3, TRPC3, TCF21, PERP, MED11, KMO, MFGE8, LDOC1, PIGH, PRTFDC1, SLC39A11, IFT22, SH3GL1, PLXNB2, NKX2-2, MGAT4D, PVR, NKX2-3, LEFTY2, RP1, HIBCH, TM9SF4, YWHAH, SCNN1B, METTL23, TMEM163, UBE2J2, RHNO1, STING1, MRPL37, ZBTB2, SPN, LIME1, SLC39A9, KDM2A, PRMT6, PDS5B, SHANK1, RGPD1, OPN4, LHB, PRELID1, OOSP2, YJU2, PTGS2, SOS1, UNC13D, UBC, TFDP1, TPPP3, TNF, TSHB, JAGN1, ORMDL3, TRIM28, MMP3, KLF3, ZEB1, PPP1R7, RAF1, MAP2K7, SLC8B1, NDFIP2, TANC2, RCOR2, SPHK2, RPUSD4, RORC, SUZ12, TMEM95, PIK3CG, TREM2, P4HB, LYN, PIK3R1, P2RY1, RPS29, SLC45A2, MDK, RHBDD1, ZDHHC2, ROBO2, WWTR1, NEO1, TSHR, NUMA1, RFWD3, TYROBP, NECTIN2, RIOK1, PDGFB, PAFAH1B1, TUBB, MAST2, TBC1D24, NR4A1, SH3KBP1, SNTA1, WT1, TM7SF3, PDGFC, SPEM1, SLPI, NOTUM, SYT7, TREX1, RYK, RPS9, NUDT7, THY1, TRIM29, NUBP2, ZYG11B, WWP2, OMP, SYCE3, NIN, MAP3K21, ZBTB1, SLC4A4, SNAPC3, PDK4, RIF1, TCIM, RNF213, PLK3, OR14L1, KLRC4-KLRK1, MYH15, PSME2, MAPK11, JAK2, LIPA, PBXIP1, NGEF, TOMM70, PREX2, SLC27A2, SLC25A18, LCE3C, OTOP1, TRIM26, LRRTM3, NTF3, SYTL5, NHLRC3, TSPAN33, SLA2, LAMB2, PRKD2, SYNE2, MNDA, ZNF136, TNFRSF14, TRPV1, OR52E1, ROBO4, REM1, ZFP36, SMAD4, PLEKHO1, SCYGR4, RBPJ, MTURN

Column: peerj-13-20467-s006.xlsx-c5_go_v2023_2_Hs_symbols-Unnamed_862
Genes (164): RGCC, TCTN1, SCRIB, REP15, MUSTN1, ZFP36L1, NEK7, JAK3, MAPK12, PIGK, RAP2A, PA2G4, SLC19A2, SHB, TNFRSF17, TP53, SLC39A12, SNX12, UBE2L3, PDGFC, MGAT5, SLC3A2, SMCR8, TACR1, NIBAN1, LEF1, TSPAN4, KLF4, SLC46A1, OPRD1, ZBTB20, PDGFD, SPEM3, RHO, ZDHHC20, MAST3, PRODH, TAL1, RPS3, PRKDC, HIF1A, SIX1, OTOP2, OR2Y1, TMF1, SNAPC5, PTK2, PIK3R3, TRIM37, TMLHE, TIAM1, TCF23, RPSA, PSME3, TRIM27, OPRK1, SCEL, LYPD6, SH3GL2, TAPT1, PDPK1, TPR, RPA1, TBC1D2B, TCL1A, NUDT8, LEP, SCYGR5, KLRK1, PABPN1, SPINK5, RHBDD2, MNAT1, MYH2, NUMB, PF4, LHX1, NIPBL, SMPD1, LRTM2, IFT27, SMAD6, PCBP3, LLGL1, RICTOR, UBD, MAP3K10, PDXP, LIN28A, SOSTDC1, ROCK1, UBR4, PPP1R8, ZEB2, TUBB1, NETO1, METTL3, KRT20, PITX3, LAMB3, RRBP1, UFL1, LCK, RIOK2, TRIO, NDUFA13, ROBO3, RING1, OPHN1, PTGDR, PAK1, MAP3K3, SYCP2, ZBTB7A, PRELID2, PYCARD, XBP1, MNT, NOD2, NPC1, RBPJL, SLIT2, TAOK2, OR1A1, OR52E2, MFSD2B, MRPL38, NR4A3, PLET1, KDM2B, PRIM2, SLC25A19, SYCP1, JAK1, ZNF138, TRPM2, OS9, TRPV4, PMAIP1, TNFAIP6, TMBIM1, RGPD2, XCL1, PLXND1, USP36, NKX2-3, MDM2, NGFR, YY1, MED12, UTS2R, STMN2, TFF1, SYNE3, SPTA1, TSPO, SLC7A5, SLC27A3, RCOR3, NUDC, RPE65, TRIM47, ZZZ3, S100A12

Column: peerj-13-20467-s006.xlsx-c5_go_v2023_2_Hs_symbols-Unnamed_863
Genes (166): LIPA, LLGL2, TNFRSF11A, SLC25A2, RIOK2, ZDHHC21, RAP2B, OR1A2, TBC1D5, PYDC1, MAP3K4, PHB2, RSAD2, RIOX1, SLC19A3, PRKAG1, IGF1R, PAGE4, JAK2, SH3GL3, UBE2L5, UNC13D, PKN1, TNFRSF18, RHOQ, TSPAN9, RSL24D1, SNAP23, PDX1, RHEB, MOAP1, KDM3A, MEX3D, UGT1A1, LCN2, MYB, NMNAT2, PALM, PCBP4, ZNF140, TWF2, LHX5, MECP2, TNFAIP3, TRPM4, OPRL1, TMBIM6, KNSTRN, ZBTB1, TP53TG5, TRIM48, PTK2B, SPESP1, SOX1, OR52E4, HINT1, RREB1, STOML1, PDGFRB, TRNT1, NPC1, NUDCD2, PIK3R6, PIGP, OTOP3, TAOK3, SIX3, LTA, TMBIM4, MAP3K11, TGFB1, TACR2, SCYGR6, PRKN, SDC4, MAST4, MACF1, TMPRSS12, TRIM28, XKR8, SRC, SLC4A1, SNX3, RHOB, PAFAH1B1, TAPT1, RORA, TPX2, PML, SHH, MOSPD2, MRPL39, NEURL1B, SYNGAP1, SACM1L, PSME4, SLC39A13, PFN1, ZDBF2, NKX2-4, UBE2A, OPRD1, MAPK13, LARP1, TADA1, PRELID3A, SLK, OPRK1, OAT, OR2Z1, RPA2, NEDD4, RPSA2, ZFP36L2, NEO1, NUMBL, OSBP, ZFHX3, TIAM2, TCL1B, MGAT5B, SLIRP, KLF7, RGPD3, TBC1D1, SYNM, ROM1, TUBB2A, NRG1, MIA3, NPHP3, OCIAD1, REL, VIPR1, PLK4, NHEJ1, SLC40A1, LEFTY1, PTH, PRODH2, MYH3, SLC27A4, PPP1R9B, CRIPTO, NKD1, LACRT, SCO2, VAMP2, SOD1, ZBED3, TRIM40, XCR1, SMAD7, PAK2, RGS4, PDGFD, MED13, S1PR2, YY1, LEPROT, ZBTB25, TRPV6, TCFL5, JMY, RIOK3, SPOCK1

Column: peerj-13-20467-s006.xlsx-c5_go_v2023_2_Hs_symbols-Unnamed_864
Genes (169): PTK6, SRF, SLC25A20, TRPM6, LAMP1, SLC27A5, NEDD4L, RPA4, ZBTB26, SAMSN1, PIM1, RAP2C, TP73, XRCC2, PAM16, ZNF141, MAD1L1, LIF, TNFAIP6, RHNO1, TMED10, OSBPL3, SOX11, MAP3K5, SPIN1, NOCT, PRPF19, NEURL3, SORBS3, TIE1, VAMP7, RMI2, TUBB2B, PFN4, MYH4, PRELID3B, MGA, PSMF1, MAPK14, OPRK1, LIPC, NKX2-5, OCIAD2, PARP6, ZBTB7A, TWF1, NHERF1, MAP3K12, SCRIB, LGALS3, RTCB, STS, TANGO2, NRG3, ZNF385A, UBE2L6, TRIM8, PNLDC1, SLC22A13, MASTL, TNFRSF11B, TRIM38, NUDCD3, TRPV1, RIC8A, ZDHHC22, MICALL1, OR3A1, LTB, PPP2CA, LMLN, PODXL, VIPR2, VAMP1, TRPC4, TEX261, RPUSD3, OXSR1, TBC1D10A, KDM3B, PRMT1, KRIT1, ZFP36, PARK7, MICALL2, SLC4A10, TRIL, JAK3, SNAP25, PDPK1, SYNPO, TADA2B, TGFB1I1, MORF4L1, UBE2B, SMAD3, LDLR, MED17, SLC39A14, RIOX2, PAK3, ROR1, SNX6, OR52E5, TEAD2, MPP2, PDGFRB, PCGF1, PRKAG2, IGHMBP2, JTB, OBSL1, RWDD1, ZFP57, PYDC2, SCYGR7, PIGQ, MISP, OPRL1, PDXP, RGS7, SMAD9, UMOD, SH3KBP1, PTHLH, PLPP1, SPTBN1, TRIM29, OR1B1, TXNIP, RTEL1, TSG101, HK1, LEMD3, SYNJ2BP, SIX6, OR10J1, OGDH, YWHAE, TMBIM6, MRPL4, NPC1L1, TBC1D20, LASP1, RELA, PLA2G10, NPHP4, TRIM49, ZBTB38, RPS19, MYC, SLC41A1, SELENOK, YY2, RGPD4, TASOR, TCP1, NKX2-1, MED1, SHLD1, TNFRSF19, IFT54, RIGI, KLF9, SAMD1, NFE2L2, TCP11, PHF10, TNFSF10

Column: peerj-13-20467-s006.xlsx-c5_go_v2023_2_Hs_symbols-Unnamed_865
Genes (168): TBC1D1, RIOK3, TSPAN18, TRIM49B, SMARCC1, NEDD8, SYNPO2, SLC4A11, PTK7, MORF4L2, MAP3K13, PRKCB, UBA1, NKX2-2, TNFRSF1A, SRPX2, MID1, OR1C1, UBE2C, LEP, STX12, MYH6, PENK, ZFP37, KLHL22, OSBPL5, PTX3, NPC2, TRPM8, VAMP2, TRPM7, LAMTOR1, PIGS, CRIPTO, SOCS1, SASH1, TGFB2, SOX17, TNFRSF13B, TCP11X1, NPLOC4, SPIN2A, PECAM1, PRMT5, RUFY3, MICAL2, VAMP8, RNF186, TNKS, LILRB1, PRICKLE1, NRP1, PAX2, ZDHHC23, TANGO6, TYMS, ZBTB4, OCSTAMP, KDM4A, RHOA, TUBB3, LDOC1, ZBTB7B, MAD2L1, SMAD4, MATK, PDPK1, MRPL40, RAPGEF2, TBC1D24, TRAK1, TRIM3, PYDC5, MAPK15, MAP3K6, SIGLEC14, RPS6KA3, TJP1, POF1B, UNC13D, MED12, PLPP2, TMEM109, RIPK1, SAMD8, P2RX1, TRIM28, TEK, TRIM6, SLC17A8, SOS1, SAMD4A, ZBTB32, RPS3, LTBP3, HK2, NKX3-1, TSPO, SLC25A1, TMED2, OR1D2, PARP10, ROR2, SCT, RNF168, NEUROD1, SLC25A21, SLC39A2, SYT4, LMNA, RGPD5, RELB, ZMPSTE24, TRIM11, MINK1, KRT16, TBC1D10B, ZNF540, PPP2R1A, OPRM1, VN1R1, LIPG, PTGIR, PLA2G2A, LGALS8, PRSS16, RPUSD4, SHLD2, MPP7, MKKS, TF, XRCC5, RIPPLY1, PGF, PARD3, JAM3, OGFOD1, SNAP29, SLC41A2, ZBED1, TNP1, PITX2, OLR1, PCGF2, OR3A2, NOLC1, IKBKB, YWHAH, OR52E6, SCYGR8, ZNF143, UBE2N, NFKB1, TRMT10B, SLC27A6, MED18, JUN, RTN1, TADA3, PAK4, SELP, SPTBN2, PNPT1, MYCL, NUDT21, PHF13, NKX2-6, LCA5

Column: peerj-13-20467-s006.xlsx-c5_go_v2023_2_Hs_symbols-Unnamed_866
Genes (169): PRPF19, NPM1, KDM4B, TNP2, PXYLP1, VEGFA, RSAD2, MKKS, NKX2-8, LTF, UBE2D1, PRTFDC1, PLA2G2D, SMC1A, TRIM49C, SCAP, NLRC4, ZDHHC24, HK3, ZMYND11, LCK, NEMF, TRAK2, NFKBIA, RARRES2, REPIN1, MID2, SLC25A13, SDCBP, OTOF, MYH7, ORAI2, PRKCD, LGI1, MEF2A, PAX6, PNRC1, PPP2R3C, LEPR, MIF4GD, ZDHHC7, SOCS3, ZBTB33, POFUT1, PTPN6, OSBPL6, TARDBP, SYNPO2L, SLC1A3, ODAPH, TEK, MED21, JCHAIN, ZNF146, TUBB4A, OR2H2, SNAP91, NRP2, MAP3K14, VAMP3, ZBTB40, MADD, PARK7, TMEM14A, PAK5, ST3GAL4, RIPPLY2, OR52E8, PTN, TRPT1, RNF4, TRPC5, SLC41A3, UBE2S, TWIST2, NPPA, TYR, TDRD1, MYDGF, USP18, TAF10, MKLN1, UBN1, RGPD6, MAVS, KANK2, PLPP3, TACSTD2, SOX18, PEX10, SIGLEC5, RPTOR, TSC2, PEF1, TRIM32, PECAM1, TERT, SAMD4B, OR3A3, NF1, SLC4A2, PRICKLE2, P2RX2, OGT, RRBP1, TBCCD1, PKD1, PCGF6, MIP, MAPK3, TMEM132A, ZFP57, TNFRSF1B, TNFRSF9, LCP1, LEAP2, SHLD3, TRIM15, SLC2A1, TSPO, RHOB, RNF34, OR1D2, PARP14, NPHP3, ZDHHC13, MAP3K7, SPIN2B, SMAD7, REST, TFR2, PHF8, XRCC6, PIGT, ZNF598, RTN2, TBC1D10A, RIPK2, IKBKE, STX4, LPIN1, RNASEK, TGFB3, SCX, NKX2-5, SPTBN4, RUNX1, SOS2, PYHIN1, PGK1, RORB, TRPV1, LILRB2, LMO1, MRPL41, SLC25A22, KRT2, MPO, TRIM31, ZBED2, NUMA1, SLC39A3, TLR3, OPHN1, MRM2, SELPLG, SMOC2, KLRC4-KLRK1, TBC1D10C

Column: peerj-13-20467-s006.xlsx-c5_go_v2023_2_Hs_symbols-Unnamed_867
Genes (168): PYGL, PTPA, SLC25A16, TRIM32, RUVBL1, TRPM4, PCID2, TRRAP, KRT5, SCARB1, SNAPIN, MRPL20, NRDE2, MYH6, PPP2R5A, P2RX3, TAFA5, MED27, MLH1, OSBP2, MCM7, TRIM21, MAPK7, RGPD8, TNFRSF21, RINT1, LCP1, ZNF706, MRPL42, STX6, PAK6, SLC4A3, SOCS4, RTN4, LIMD1, LNPEP, NKX3-1, SRC, OR52H1, LEF1, RNF8, UBOX5, POGLUT1, SLC46A1, NFKBIL1, KARS1, TAF12, ILK, TMEM231, UBE2V1, RNF41, PTPRB, SLC24A1, PARP15, LUM, PELI1, TELO2, ZNF148, NR0B1, RTN3, LGR6, MYH7B, ZMYND8, SLC2A3, PKD2, SLC39A4, PLA2G2E, MAP3K8, ZBED3, ORMDL1, P2RX1, TRPV2, TGFBR1, NSMF, ZDHHC3, MEF2C, TUBB4B, TLX2, VEGFC, OR4A15, TBC1D10B, LDLRAP1, TRIM40, RIPPLY3, SMARCC1, SDC4, RP1, RREB1, MKS1, PHGDH, RERE, RBBP4, PRKCA, ZBTB34, OGT, SYT11, LEPROT, LRP5, PLPPR4, PEF1, MINK1, NPRL2, NUP62, NFKBIA, STAT5B, TTN, KAT5, PSEN1, MAGED1, KDM4C, SAMD8, MAP3K20, TBCD, HKDC1, SEMA4A, VN1R2, PRKCH, TMEM161A, OPTN, PNRC2, SOX11, PAXBP1, OR1D4, VAMP7, SOX4, YAP1, TSG101, PIGU, UBA5, ZFP69, KLRK1, SIGLEC9, NLRC5, TRDN, SPIN3, RNF207, OR7C1, TXN2, TOP3A, RSL24D1, ZFP36, NFE2L2, TRIM49D1, SEMA4D, PEX12, TOB2, TFAP2B, PRR16, ZBTB7A, NKX2-8, SLC25A23, SIN3A, RFX2, TFRC, TDRD12, TBX3, UBE2D2, RAB11FIP2, TBC1D12, OSBPL7, SMPD3, TNFSF11, SMC3, PARL, PGM5, MPV17L, USP50, RNF103

Column: peerj-13-20467-s006.xlsx-c5_go_v2023_2_Hs_symbols-Unnamed_868
Genes (165): SIRPA, HLCS, KAT5, SARNP, PSEN1, POLR2G, TRIM36, UBE2D3, TGM2, OSBPL1A, SLC2A6, USP33, MYH8, TSG101, NKX3-2, RNF5, PBX1, UBE2V2, NUP85, P2RX2, RGS1, INO80, PIGY, NTF3, RFX3, PSMA1, PELI2, TUBB6, PHACTR4, PRKCI, TRPV4, MED30, VIP, TMEM215, PHIP, NPRL3, MYOD1, NR0B2, TRIM34, SOX2, SLC4A4, SPIN4, STX7, STK10, TMBIM1, RRN3, KMO, L1CAM, TXNIP, SMURF1, PELI1, TGFBR3, PCNA, SLC25A19, PARP9, PKM, TAF2, TRIM46, ZFP36L1, OR4A16, SRD5A1, OR52I1, KDM4D, LURAP1, MRPL43, TSPAN10, LDB1, SOX5, TNFSF13B, VN1R3, TOP2A, ORMDL2, ZC3H12A, SCCPDH, RNF121, TAGLN, TRIM49D2, CDC50A, MELK, SMCR8, TBC1D13, TCF7L2, RBBP7, TUNAR, RIOK2, PEX13, OSBPL8, LRP6, TDRD5, SLC46A3, MAPK8, TBX1, ZBED4, RO60, SEMA7A, TNFRSF25, RTN4, TSSK1B, RTN1, RUVBL2, RP1L1, SEBOX, ZAP70, UBE2L3, PLVAP, MLST8, MRPS7, NGFR, P2RX4, SELENOS, ZNF154, TBC1D10C, NKX6-1, RITA1, RAB1A, VAMP8, ZDHHC4, OLFM1, PAX6, NSUN2, OTX2, LIN7A, SOCS5, NLRP1, OR1D5, ORC4, RFC2, RAB14, SERPINE2, MAP3K9, MAP3K3, POU2F3, MEGF8, PAQR3, SNCA, PTTG1, RTN4R, NFKBIZ, SLC24A4, MAL, SLC39A5, TGFA, MLANA, MRE11, TRIM25, VAMP2, ZNF274, RYR1, SMCHD1, KATNB1, LEPROTL1, PTPRM, LHB, TENM1, PLA2G2F, MMP2, PPP2R5B, TBCE, TP53, LOX, PRKCZ, ZBTB37, ZFP69B, LEP, SLC25A24

Column: peerj-13-20467-s006.xlsx-c5_go_v2023_2_Hs_symbols-Unnamed_869
Genes (164): TMF1, SCD, POP1, NKX6-1, SOX9, MAP4K1, TMEM135, MED31, SLC26A4, SLC25A25, VAPA, ZDHHC6, TOPAZ1, TSSK2, SPINK1, SLC4A5, RFX4, MNS1, MAP3K4, PLA2G3, SEPTIN9, HMGCL, LDLR, NTN1, TSPAN17, ZFP36L2, CDC50B, LEPR, KCNJ8, S100A10, ZBTB39, TBC1D14, SMURF2, SRD5A2, PELI2, RNF113A, PHOX2B, SLC34A1, RLIM, PEX14, OST4, RGS10, TRPC5, MYOZ1, PSMA2, THAP12, RMI2, NKX6-2, ORMDL3, TBR1, TSLP, STX8, PDCD4, SMIM1, RAB1B, PARD3, RNF139, ZNF157, OR4A47, RTN4RL1, TRIM37, SARS1, STXBP1, OR1E1, VAMP3, NSUN3, SMURF1, TNFSF18, TBX2, ZFP90, ZBED6, RCC2, NIPBL, PASD1, PLXND1, TAF4, KMT2A, TYMS, PSG9, TCIRG1, SLC47A1, VMP1, PXDN, ZBED2, P2RX5, TERF2, KDM4E, LAMA1, TNFRSF4, ZNF304, VN1R4, TSHR, MRTO4, UBE3A, TPH1, LHFPL4, RTN2, NGLY1, SNCAIP, POU3F1, MRPL44, ZCWPW1, OR52I2, MRGBP, MEIS1, MEN1, SOX6, PHLDB1, MALT1, LGMN, LY9, OLFM2, RPGRIP1, NFRKB, PPP2R5D, NPVF, NUP93, OSBP2, RYR2, PRKCQ, PBXIP1, SFRP1, PKNOX1, PIK3C2A, TVP23A, PYCARD, TRIM27, SIRPB1, SERPINB3, P2RX3, MYH9, TGFB1, TBC1D12, RUNX1, PERP, TUBB8, SEC24B, TDRD6, LIN7B, TAGLN2, ROCK2, RNH1, THBS1, RAB1A, USP53, LRRCC1, UBE2D4, MMD, RFC3, TRIM35, LPCAT1, SLC39A6, OSBPL5, PCDHGA3, LGALS1, MAPK8IP1, RYR1, NLRP12, KCNB1, SORL1, INSR, PRKG2, NR1D1, TRIM5

Column: peerj-13-20467-s006.xlsx-c5_go_v2023_2_Hs_symbols-Unnamed_870
Genes (164): ZFPM1, RPGRIP1L, P2RX4, TAGLN3, PTAFR, ZNF16, RNF113B, VAT1, NSUN5, MESP1, MS4A1, SLC25A26, PCID2, LEPROT, TRIM46, VAMP7, VN1R5, VAMP5, OSGIN2, NKX6-2, SLA2, TRIM50, PYGO2, TRIM3, TSPAN14, TVP23B, TAF5, TSPO, PEX2, NLRP2, SLC38A1, MAP3K5, TYR, OTOF, RFC4, TERT, UBR5, PER2, PSMA3, S100A9, OLIG2, TDRD7, LPCAT3, SUN2, RDX, MNX1, PARD6A, TRPV2, SLC47A2, SPAG9, MAP4K2, POU3F2, SRF, ZBTB1, PIK3C2B, MERTK, RGS11, RFX5, PFN2, SLC27A1, TTBK1, PDCD10, KCNIP3, TBC1D15, SNX10, RYR3, SCD5, LGALS3, SPINK13, TRIM38, TBC1D13, OR1E2, TUBB8B, TICAM2, MYL1, TNFSF4, KRT8, PKP2, MAOA, KDM4F, SNF8, ZMIZ1, MED6, HMGCLL1, LAMA2, TMIGD1, TNFSF11, PPP1CA, NR1D2, LSM10, PODXL, SARS2, STXBP3, PHLDB2, RAB23, ROM1, TMIGD2, LHB, P2RX6, LIN7C, MYRF, ZNF335, SOX8, NINJ1, UBE3C, NKX6-1, PPP4R4, NTNG1, SNCA, SIRPG, PIAS1, RXRA, SERTAD1, RUNX2, TCTN1, RNASEH2B, PDE2A, MMD2, TBX21, SOX4, SLC4A7, RAB20, NHLRC1, PRKCZ, NPY5R, TSSK3, PATZ1, RTN3, PYY, KCNN4, TMEM35A, OSTC, LDLRAP1, SLC39A7, TFAP2B, ZDHHC16, SERP1, NLGN1, RYR2, MOS, MRPL45, THBS1, SFTPD, MAPK8IP2, ZDHHC7, PLA2G5, TGFB2, LY96, MSH2, TP63, UBE2E1, OSBP, VPS11, LIF, RNF175, NUSAP1, ZBTB45, INSRR, ROCK1, OR52J3, SLC26A5, SEC24C, PRKN, TPH2

Column: peerj-13-20467-s006.xlsx-c5_go_v2023_2_Hs_symbols-Unnamed_871
Genes (164): RNF185, SH2B2, RFX6, PRNP, MYSM1, OR4A5, PCM1, UBE3D, NLRP3, PFN2, KDM5A, LETMD1, SEC24D, KDM6B, SLC39A8, SECISBP2, OSR1, ZBTB16, SLC27A2, RNF135, TPGS1, OPRM1, ZFPM2, OTOF, NR0B1, PAWR, RNF168, VANGL2, IP6K1, TVP23C, TGFB1, S100A6, TNF, RTN4, TTBK2, SRGAP2, TIMD4, NR1H2, RYR3, PARK7, SYNDIG1, ZNF106, STXBP6, NLGN2, P2RX7, POU3F3, MAP3K7, NT5C3B, PDGFB, ROCK2, MPDZ, SLC4A8, TBC1D16, ZNF445, RPL24, ZBTB10, RORA, UBE2G1, KYNU, TECTA, SLC25A27, RGS12, TMEM53, LPIN1, NLGN1, TNFSF13B, PEX5, P2RX5, LIFR, MRPL46, SH2B3, SESN2, VPS28, RAMP1, MSN, RNF112, THY1, UBA5, MOV10, P2RX1, KCNJ11, NTNG2, SCP2, TSPAN15, SPAG9, PLCD3, OR52K1, PRKD1, ZBTB49, ZNF160, PHOX2A, XCR1, TRAF1, LSM11, TAOK1, SPACA1, OBSL1, MAP2K1, MET, PPFIA2, TUBD1, PDCD1LG2, TDRD9, TGFBI, SLC45A2, LGALS4, HMGCR, NHLRC3, SASS6, PTGER4, TRIM31, ZFYVE26, TSC22D4, SNRPC, P2RX6, PIK3C2G, VCL, ZDHHC9, RXRB, MAP4K3, RUNX3, SLC4A1, NKG7, PGF, MAPK8IP3, MME, TFF2, TRIM51, MYL11, LMBR1L, SNW1, LYN, SLC11A1, SIRT1, PSMA4, SPATC1L, SOX9, TRIM4, NKX6-3, SPINK2, PIBF1, LEF1, PPP6R1, MED7, RAB27A, RECK, OTC, SNF8, MSX1, LAMA3, PZP, UCN, RFC5, QKI, TBX3, PLAC8, VAMP8, TBC1D14, LHCGR, TRIM54, TSSK4, PPP1CB, TAF5L, TNFSF8

Column: peerj-13-20467-s006.xlsx-c5_go_v2023_2_Hs_symbols-Unnamed_872
Genes (165): TSPAN32, TNFSF18, PRKD2, UBE4A, ZNF219, SNX1, TBX5, PIK3C3, TSG101, RFX5, OTULINL, SLC25A28, LILRA4, ZFAND1, MEX3B, NLRC3, TAOK2, TFCP2L1, NR1D1, TRIM58, SPINK1, RELN, SNX25, MSX2, P2RY1, PAX1, OR1F1, KDM5B, SACM1L, SCPEP1, ODAD1, PPP6R2, TNFAIP3, TNFSF9, TRIM40, LGALS3, P2RX7, ZBTB11, TXLNA, NTRK3, MAP4K4, NLGN2, PDS5A, TMEM59, SECISBP2L, P2RX6, LSM14A, TDRKH, TPPP2, SHANK2, TRIM41, PCNT, VCAM1, TBC1D15, OR52K2, NAP1L1, TRIM51G, PPP1CC, METRN, RUVBL2, LPL, LGALS8, RFXANK, SH2D1B, MAP4K1, OVCH2, PIK3C2A, SRGAP2C, PF4, VCP, SEMA3C, PIDD1, VPS35, RAB3A, RGS14, TSSK6, P2RY6, NUDT21, SLC45A2, RWDD1, RPS6KA5, TLR2, KIF5B, RNF167, PDCD2, PARP14, SNRNP70, SYT11, MAPK9, IP6K2, ZBTB6, TRAF2, LACRT, PPP1R11, RNF2, PGF, PRODH, PLCE1, SLC4A10, MACF1, TUBE1, NLGN3, RNF5, LHX1, PSMA5, LNPEP, SLC4A9, UBE2G2, SAXO1, SPIRE1, QARS1, ZGLP1, ZNF165, SARAF, RP1, NMNAT1, SPACA3, SIRT2, TTC36, TIAL1, TTC21A, MPHOSPH9, OSR1, LEMD3, MED8, RAB2B, HMGCS1, TBC1D17, POU4F3, MYL12A, PLAT, KCNJ8, TAF6, MRAS, ZNF462, PHB1, RAN, SWAP70, OXSM, SP3, VAPA, ZGRF1, ZBTB46, TFR2, ZNF366, PTGFR, SLC39A9, MSRB1, SPHK1, SFN, UBE2L3, MMGT1, MAP2K2, NR1H3, LAMA4, UCN3, NKD2, NMUR1, RNPC3, RYK, TGFBR1, MRPL47, SLC11A2, SLC30A5, TGFB2

Column: peerj-13-20467-s006.xlsx-c5_go_v2023_2_Hs_symbols-Unnamed_873
Genes (162): PPP1R9B, RFXAP, RET, TRIM5, MSRB2, TMEM98, TTK, PRKN, MMP11, P2RY1, MAP4K5, RNF20, TPPP3, SYT3, MYL12B, P2RX7, PPP6R3, TNFRSF11B, ZNF592, UBE2H, S100A12, SCARA5, ZFAND2A, UCP1, SHROOM1, SLC4A11, PRODH2, VDAC2, SNX5, RNFT1, OR52L1, LILRB1, TINF2, PAX2, PARP9, NR1H2, NMD3, LRP5, SLC25A29, KDM5C, PDCD6, METTL14, RPS3, RPE65, OSR2, RXRA, SLC3A2, SAMD8, PLCG1, SLC45A3, TRAF3, NUMB, SYK, SPIRE2, PIK3CA, MRPL48, RTN4, NR1H4, PCSK9, TYRO3, SEMA3F, P2RX1, IP6K3, MT3, ZNF518A, RNF8, TRIM41, ZBTB7B, MAPKAP1, ZGPAT, TRIM52, SPACA4, P4HTM, VNN1, PF4V1, PHB2, OR4B1, SLC52A3, NOD1, TTBK1, LETM1, RFXANK, SAMD4A, SFRP1, ZBTB12, PHB1, PSMA6, PDX1, SP5, LZTS1, SNX12, SLC12A2, HMGCS2, PIK3C3, TAF6L, NKX3-1, TGFBR2, UBE3A, TBC1D21, TDRP, SH2D2A, SLC44A1, ZNF17, TGFB1, VPS4A, ODAD3, VASP, TOB2, RBKS, MSTN, SCARB2, PACRG, TTC21B, TBX6, NOBOX, TUBG1, NAXE, ZMAT3, RAB43, PACC1, NLGN4X, R3HDML, PPARG, TSKU, KIR2DL4, PPP1R3B, SELENOT, LIMS1, MAP4K2, MEN1, OGFOD1, MRTFA, TLR4, TRPV4, SKAP1, LAMA5, SNX2, MACROH2A1, TSPAN33, KCNMA1, LPAR3, PLAU, MICAL1, LAMTOR1, UBE4B, MAP2K3, SPHK2, SRSF1, SDR16C5, TGFB2, TNIP2, RALA, LGALS9, PTGS2, SPINK2, RGS16, OVGP1, TBC1D16, TNFAIP8, SLC66A1, NLRC4, TBC1D19

Column: peerj-13-20467-s006.xlsx-c5_go_v2023_2_Hs_symbols-Unnamed_874
Genes (162): SPACA5, KCNQ3, NR1H3, NOD2, SNX6, RAB7B, SEMA4C, PEG3, VPS35, ZMPSTE24, UBE2I, SLC7A11, MMP14, VPS4B, SPINK5, PRLR, TNFSF12, MIDN, SLC44A2, MT3, SLC25A3, TRIM54, LETM2, S100A14, ZHX1, TSPAN8, TBC1D2, SLC4A2, VEGFA, SCN10A, TGFBR3, KDM5D, TNF, MAP4K4, SPO11, RXRB, RNF4, MT-CO3, TNFRSF10D, RPS6KA2, TRIM43, MACROH2A2, SCARF1, PTH, TLR2, OGT, SNX18, PLAUR, PSMA7, PDCL3, HNF4A, METTL3, SDR9C7, SLC46A1, SLA2, TM9SF4, PAX3, SLC40A1, MYL2, P2RY1, TTBK2, TCF15, SP6, PIK3CB, MAP2K4, RNFT2, LAMTOR2, RTN4IP1, TRIM56, NLN, TSPYL2, PIK3R4, LRRC19, PPHLN1, THY1, RGS17, ODAM, PAM16, SYT5, TBCA, SFRP2, TBC1D17, P2RY4, ZC3H12A, TRIM27, TRAF4, LGR4, ZFAND2B, MSN, RPL26, RENBP, PRCD, SEPSECS, LAMB1, LMO2, MTCH1, PLEC, RORB, TTLL1, SLC15A2, TARM1, MAPKAPK2, LILRB2, RFFL, UBE2Q1, ZNF518B, IPMK, SPI1, ZBTB14, SSBP3, ZNF174, TAF7, LGI3, NMT1, IFT56, PAFAH2, TOLLIP, SAR1B, ZBTB7C, NMNAT2, PDCD10, RAMP1, MAPK1, PHB2, OR4C11, PRDX3, UBQLN1, PPP1R3D, PHF20, VAV1, SLC6A3, RAB3GAP1, RFXAP, TERB2, TGM2, OTP, PASK, SHROOM2, NOTO, LZTS2, OVOL1, SAMD4B, NUP85, NR1I2, UCP2, PSEN1, MRPL49, TUBG2, RGCC, ZNF764, TGFB2, METTL1, LRFN2, P2RX7, NLRC5, SH3KBP1, TOP2A, TSSK4, PACSIN1, UBR5, NBR1, KIR2DS2

Column: peerj-13-20467-s006.xlsx-c5_go_v2023_2_Hs_symbols-Unnamed_875
Genes (160): KIR2DS3, HNMT, TUBGCP2, TP53, SHROOM3, SLITRK6, SLC44A3, P2RY6, NLRC4, TRIM55, PHF20, PPP1R8, TNFAIP6, RGMA, ZBTB16, LETMD1, RNF40, MAPKAPK5, SARAF, TBC1D19, MFRP, SLAMF1, SLC8A1, PSEN2, SH2D3A, PER1, TESC, TGM2, SYTL4, P4HB, ZC3H12A, RORC, IPPK, KDM8, SCGB3A1, ZHX2, PAX4, MAD2L2, RNLS, SSTR1, MIF, SLC4A3, TNFRSF18, NNAT, KDELR1, S100A7, RGPD1, RXRG, NR3C1, PHC1, VCL, RAET1E, LHCGR, LINGO1, PAFAH1B1, TSPEAR, TRIM6, SPOCK1, MTCH2, SARNP, ZNF175, SNX9, RGCC, MTMR2, SLC25A30, SPOCD1, TIAM1, PLCL1, SCN11A, SLC4A1, SPPL3, MAP2K5, SLC15A3, TTC8, MAPK1, SNX3, PDF, TLX2, ZC3HAV1, SP7, SEL1L, RAMP2, PSMA8, TGFB3, RAB3GAP2, MAPK10, NCAN, METTL14, TBX21, NLRP1, TBC1D20, VPS54, PAX6, VEGFB, PANX1, NODAL, OXTR, PRNP, LRRC8A, TTBK2, SH3RF1, PIK3CD, TBCB, RFK, PRKAA1, TCF23, NUS1, TRAF5, SOCS1, PDCD5, TRIM75, NOG, PLK2, TNFSF13B, OR1G1, RGS18, VSNL1, ZFAND6, UBR1, UBE2J1, MSRB1, LAMC1, ZMYND8, LIAS, TOP2B, RPS6KB1, P2RY4, TAF9, LRP1, ZNF827, M1AP, PIM2, RTN4R, SLC41A1, SPACA5B, TMEM108, ODF2, PPL, PHF23, OR52M1, RTEL1, NR1H4, PTK2B, OTX2, OR4C12, UCN, MT-ND1, LAMTOR3, UCP3, MYL3, TTK, LMO3, TRIM43B, MMP16, THBS1, MRPL50, SERBP1, SEPTIN7, TTLL10, NPAS1
